Paper: PMC7205692
Source: Rummagene, which extracts columns of genes from supplementary tables. Genes are given as human symbols even where the study used another organism, and not in the table's order.

Column: mmc3.xlsx-Sheet1-Table_S3_-_Gene_lists_used_for_metacell_analysis
Caption: Percentage of proliferating cells (determined by thresholding over a cell-cycle-related gene module, detailed in **Table S3**)  Table S3. Analysis of the COVID-19 BAL Dataset, Related to STAR MethodsImportant gene lists used for analyzing COVID-19 BAL dataset
Genes (382): IGFBP3 PIK3R3 ACTB PTGDS ECRG4 APOE IL6 YIPF4 HCAR2 CPA3 KRT23 ERRFI1 ANXA2R HAMP SPRR2D GIMAP7 FABP5 CTSL CLEC4E BPIFB1 OSM LAMB3 S100A2 CYP4B1 KRT15 MMP9 HBA1 WFDC2 GSTA1 MORN2 CXCL8 SCGB3A1 RNASE1 MARCO MMP19 FCGR3B EPS8L1 SFTPC TNF CFAP144 FTH1 CD7 NCF1 PIGX AGR2 CCL5 CCL20 RGCC TMIGD3 JCHAIN MMP7 CCDC78 HLA-DPA1 SELL SFN SFTPA2 ECM1 CIRSR RBP4 KRT8 SERPINB2 DUSP6 CFAP276 IFNA13 TFF3 IL1RN CST3 SAA2 CCND2 TNFRSF4 HLA-DQA1 LYZ PHACTR1 TUBB4B TNFRSF12A HMOX1 KRT13 PLAC8 C19orf33 IFNA2 SLC34A2 CXCL9 RBKS CH25H SOX4 ANKRD36C TNFSF14 SPRR2A PLAU PRDX5 MCEMP1 IL1R2 SPRR3 DNAH12 PLAAT2 HLA-DRB1 ALOX5AP S100A6 CES1 ANP32A KRT4 IDO1 CCL2 CLU HOATZ CHI3L1 TSPAN1 AQP3 RRAD C1QB IL1B KRT17 TM4SF1 TXN MZB1 IFI30 IFI27 LTB EMP1 INHBA TDO2 DDIT4 HBA2 BPIFA1 IL32 HOPX SPINK5 CCNO LRRIQ1 SLPI CRCT1 KRT18 PRSS27 CCL22 IFNB1 NAPSA S100A9 LY6D SAA1 CXCL2 C1QA MUC1 TMPRSS11B CYP1B1 PROK2 PLIN2 SPMIP6 TIMP1 ZMYND10 FABP4 ORM1 PRR4 CD8A CKB CCDC17 GEM DNAAF1 FCN1 HLA-DQB1 FOXJ1 PRSS22 IL7R PHLDA2 THBD GNLY DDIT3 CAPS HLA-DRB5 NUCB2 CD3E KLK10 FST NAMPT RGS1 GADD45A PRSS23 MMP12 H1-0 OMG CD52 CCR7 SNTN HSP90B1 FSCN1 FKBP11 NMB LMO7 CD24 CLC TPSB2 XCL1 PTGS2 KLRB1 G0S2 CCL18 KRT16 IL33R KLRC1 NUPR1 KATNBL1 ANXA1 C1QC CD14 AQP5 XCL2 CORO1A TMT1B AREG CXCL3 FGFBP2 PI3 SLC25A37 CD2 BGLAP KRT19 EFHC1 SCGB1A1 CCL17 SEC11C SFTPA1 CXCL13 PMAIP1 GZMA KRT5 FTL GSTP1 IFNG HBG2 MS4A2 TIGIT CNFN PERP IFNA1 HES1 GZMB FFAR2 LAG3 SCD SMIM22 FN1 SFTA2 SOCS1 FXYD3 FGFBP1 KLF5 RETN ADIRF PIERCE1 WARS1 GSTA2 SNAPC1 KRT6A PSCA IFNL1 TUBA1A EBI3 S100B DOP1B TPSAB1 CIMIP1 RND3 CD74 INSIG1 EREG SQSTM1 APOBEC3A SFTPB TACSTD2 CLDN3 PPIF S100P CD27 CCL24 S100A16 MUC5AC DLEC1 ALDH1A1 DERL3 CXCL17 CXCL5 BTG1 CST7 KLRD1 CALHM6 THBS1 TPPP3 TNFAIP6 GCHFR VCAN MUC16 ELF3 PIGR CD8B TMEM190 HBB CLDN4 POU2AF1 RARRES1 CLDN1 DEFB1 NCOR2 KRT7 CXCL1 CYB5D2 CXCL10 ACOD1 CCL13 EDN1 DNALI1 CDC20B BIRC3 CSF3R MSMB HLA-DQA2 TRIB3 MAL CEACAM6 DRC3 MS4A1 SPINK1 APOC1 FAM25A LCN2 XBP1 CEACAM5 LGALS7 CD69 TAOK1 GZMK IGFBP2 VEGFA IL23A MUC5B HLA-DPB1 F3 LGMN LYPD2 SPP1 IGFBP7 CTSW NKG7 EPS8L2 PLEK VMO1 IFNA8 GPRC5A MUC4 S100A12 SERPINB3 NTS HCAR3 HSPA5 GPR171 CLIC3 GDF15 RGS2 NFKBIA SPRR1B IER3 CCN2 CCL7 CXCR4 S100A8 CD3D IFNA14 PRF1 PTPRCAP ALDH3A1 DOC2A CCL8 CXCL11 IRF4 CD22 RSPH1 S100A14 ZNF683 LGALS7B ZFP36L2 LITAF CFAP157 SDS GZMH

Column: mmc3.xlsx-Sheet1-Unnamed_1
Genes (69): CKS1B CENPU SGO1 CENPF KIF14 CDK1 KNL1 CKS2 CDT1 PCNA KIFC1 UBE2T TUBB CDKN3 ASPM NUF2 ZWINT MCM4 CCNB1 TPX2 H1-4 CDC20 CCNB2 AURKA BIRC5 CKAP2L UBE2C SMC2 CDCA5 NUSAP1 H1-3 CDCA3 KIF11 H1-5 KIF2C DUT MND1 CENPE MKI67 PTTG1 CCNA2 TUBA1B ASF1B DLGAP5 PCLAF CENPM CDCA8 AURKB RRM2 DHFR HMGB2 DTL SMC4 CDCA2 TYMS HMMR STMN1 PLK1 BUB1 MCM7 TROAP CENPA H2AX NCAPG H3C2 TOP2A GTSE1 TK1 HJURP

Column: mmc3.xlsx-Sheet1-Unnamed_2
Genes (60): IFIT1 ORM1 IFIT3 PARP14 GABARAPL2 IFIT2 IFI44 OAS3 IRF7 OAS2 IFIH1 PLSCR1 APOL6 DDX60L IFI16 SMCHD1 EPSTI1 SERPINB1 LIMK2 BCL6 SAMD9L NUB1 CMPK2 XRN1 IFITM2 RIGI TNFSF10 RNF24 SAMD9 H3-3B HERC5 PML ZC3HAV1 TRIM25 ARLN RSAD2 STAT3 ELF1 MSRB1 CSRNP1 STAT1 IFITM1 OASL DAPP1 ISG20 H3-3A ZNFX1 MX1 IFI44L MX2 STAT2 PELI1 ISG15 NT5C3A NADK DYNLT1 OAS1 ANP32A RNF213 IFIT5
